Paper: PMC7156481 (part 4 of 7)
Gene lists read by software from the paper's tables and supplementary files (Rummagene). Names were converted to human gene symbols, whatever the organism studied; row order is not kept.

Column: 41467_2020_15543_MOESM6_ESM.xlsx-Data_S2_TM_Th17_5d-Supplementary_Data_2_Differential_RNA_expression
Caption: To understand TN and TM responses to T cell activation (TCR/CD**2**)  Supplementary Data 2
Genes (2223): NOX5 SLC1A4 RNF175 CD72 PLEKHG3 INAVA GPR55 SYT11 CYP4V2 DNAAF9 LRATD2 SNX33 DDN SPEF2 ITGA6 CCL18 KLF10 PINK1 KIAA0319 PLCB3 RFLNB VPS37B AUH TTBK1 SREBF1 SUSD6 PSD COL19A1 TM4SF1 THAP9 GNG7 DIRAS1 NEDD9 MOB3B TPBG FKBP11 ETNK2 ACVR1C TNFRSF12A LRRC49 POU3F1 VASH1 CAPG ETV5 TINAGL1 ATP13A3 PEG10 ENOSF1 FAM124A ASPHD1 ISL2 PPP2R2B TRMT10A KIAA1549 GLUL SLC29A4 ING3 MCAM CCR6 KCNC3 CSRP2 NEK11 CBY2 ATP6V0A4 KIF1B GAB2 ROR1 ETS2 PPP1R13L LMAN1 IL21 COTL1 UBE2Q2 B4GALT6 FRMD6 TP53I11 RILPL1 CTSL VIM IRAG2 GATA1 SPAG1 ABCA3 ALKAL2 CEP112 SLC1A1 GPR146 SKIL TLE3 LIPH SMIM35 KLRD1 PCOLCE SH2D3C SARDH RCAN1 HCAR1 FCRLA COL6A1 GBP3 DNAAF3 C16orf54 TRIM7 CFTR SAMD5 MEIS3 PSD3 BIRC2 SNX7 RPSA CCDC136 LARP6 GLI3 NIPAL4 CDCP1 MED12L HLF VGLL4 PRRT2 NUDT4 NKX3-1 CHRNA6 CARMIL3 TLR2 NBPF20 MYO5B EPHB6 MRC2 ZC3H12D HMGCS1 YAP1 PKD1L3 FRMD4B BCAR3 ACE ACSL6 TRO KCNN4 PARP12 PLCXD2 RCBTB2 SYTL4 GLTPD2 GALNT8 ATF3 PRSS2 PXDC1 EBI3 PTPRU ZNF503 ST14 SAMD14 HSPA4L PPP2R5B PLEKHA7 JAG2 SETBP1 PCOLCE2 RHOB CASZ1 CASR EBF4 TNR TMEM176A QRICH2 GIPC1 MAP3K6 MANEAL KIT PCSK1N GPR18 UBL3 SEMA7A TPM2 IL1R2 VWA5B1 ATP9A NELL2 CXCL12 TNFRSF1B STARD8 CDC42BPA MBNL3 SNAI2 UBASH3A PTPN3 CHST3 STX12 CPED1 CAMK2N2 HKDC1 ZNF467 MTHFD1 TNFRSF8 MXD1 MYADM DUSP4 TTC39C ARMCX2 PLP2 MFAP3L MXRA7 SLFN5 FGFBP2 SOS1 PARP15 C1QTNF1 TM7SF3 NMUR1 PLA2R1 IL13RA1 FERMT2 IL6 ASCL1 NRP1 CD93 WFDC5 ABLIM3 MPO MMP12 IGSF3 ADAMTS3 TYMP C1orf198 CCDC87 LAMC2 CLMN ADGRG6 IFNG HAMP SLC4A4 RHOU TPSAB1 REEP5 DSG2 AKAP3 ABCG1 TNFAIP8 STX1B HUNK SNAP25 SLC25A18 HS3ST3B1 ITPR1 CH25H ADAMTS14 SCN4B KLF3 INA ZNF331 PLCXD1 PCGF2 SIPA1L3 TBXAS1 LINGO4 ANKRD42 CHGB MT1G EDA P2RY12 HRH4 SCUBE2 EEF2 PIM1 ZNF573 PTPRG KCNJ10 CLIC3 KLHL3 TSPAN13 PTPRO PLXDC2 LPL COXFA4L3 RPS2 MZB1 IL7 GRB7 TCEAL9 HOMER2 PLEKHH2 HPCAL4 ELK3 PLCH1 ATP8B2 MYO18B HS6ST2 NCS1 FCGRT STAC KCNK13 ARSG SLC49A4 GJA10 RNF19B RGS11 IL31RA GAD1 ERVH48-1 FNIP2 GP5 IL36R FAM114A1 PTPRE TNFSF4 FZD1 MXI1 FSD1 ZC3H12A INPP5A NHERF2 A4GALT CA9 EPHB4 CARD19 PAX2 CXCL13 HDAC11 RPS5 GLI2 PARPBP SLC15A4 HECW2 AHCY FLT4 OCIAD2 SPP1 NME9 SLC6A15 SMAD6 RAPH1 PPM1N AUTS2 CBFA2T3 ASAP1 GCNT1 FBN1 PMEPA1 RNF157 ATP6V0A2 TLE2 SYN1 STXBP5 EBP CMIP PTHLH STRIP2 CDKN2C BEX1 ATP1B1 TRPC3 MMP25 CLU NEU4 KCNH4 F5 TAC3 CERCAM TSPAN9 TBL1X CLEC2B PTEN KLHDC7B CITED4 MELTF ITGB2 MAPRE3 ZPBP2 KIF2A PALD1 RTL6 FCMR IL13 PPP4R1 DUSP3 NCEH1 NTRK3 HIP1 ANGPTL4 SIGLEC6 WIPF3 SDSL RPL4 FOXP4 MTRES1 SPRED2 PPFIA3 HOXB7 CKAP4 MFSD12 PFKFB3 OPCML DHCR7 UNC13B KLHL42 SLAMF8 KLF1 IL18RAP NR5A2 FAM156A RAB38 ZNF34 TRPM2 DGAT2L6 MUC16 APBA1 FLNB RHOD RGS8 UST PRUNE2 GLYCTK SIX5 SERINC2 CLDN14 ATP8B4 DCTN1 RUFY3 ALDH7A1 QPRT TMEM176B KIF13A KCNQ5 DNAH10 APOBEC3H ANPEP DSE FTL SYNGR3 GATA3 IFRD1 CCDC88A OSM ADAM19 SCHIP1 IVL SLAMF1 CACNA1D ITGA1 PLEKHA6 GREM2 SELPLG CCL20 IL17RD ABCC4 RGS9 TMEM63B RBPJL HCN2 PDGFA RRAGC DHRS12 GBP5 NACAD RAPGEF3 PEAK1 FAM117A RTL8B TCN2 VGLL3 GARIN3 NUB1 ENAH PLXNB1 GATA2 AGO3 ZDHHC23 ZBED2 MAP3K13 DNMBP SRGAP1 TBC1D19 TMT1A STX1A ENOX1 AKAP6 SDK2 ABCB4 TNFRSF11B SLCO3A1 APOBEC3G TGFB1I1 WNT3 CR2 EVA1C NFE2 TMEM200A MAP2K6 GDPD5 NPTX1 ILDR2 RDH10 CFAP418 ODF1 CD14 TEX15 LRIG3 LIN52 NCKAP5L PAH CIMAP1B C10orf67 CD70 F2RL1 STPG1 RPL3 PHLDB2 HOMER1 TRIM3 MORN2 DENND3 CD226 RPS6 ZNF460 ZNF469 FDFT1 EMP2 TNFSF13 CTNNA1 HES7 GPC1 TESK2 MAPK8IP1 NPTN RAB37 MEX3D CD44 CCDC167 MPZ OPLAH CALHM6 PLEKHA5 LRP2 RPS3 GAS2L1 CHST1 USP43 GJC1 DBNDD1 MAP3K5 B4GALT5 NPDC1 CT45A10 FKBP1B KIFC2 CMTM5 TRAT1 PTK2 CTH BCL6 ALPK3 ZFTA CELSR2 RAB9A RASGRP2 ASPNAT SCD GPR84 PRSS27 KRT17 GPR15 RBM44 GLIS2 MT1E TMEM45A PDE4A UGT8 LAMA3 KIRREL2 PPARG CRIM1 PIK3R5 MFSD2B PLAT TOP6BL SYNM DMKN MYPN GLB1 ZBTB10 JAZF1 TMEM54 TERT SPRED3 GRHL3 GPRC5C BRSK1 NME7 PALM2AKAP2 GRN CD274 ZNF576 QSOX1 IL11 SPINT1 RNF149 MST1R B4GALT4 EFS TXNDC17 CABLES1 LMNTD2 NOL3 DIXDC1 GLS RIPK3 RCAN2 PTPN14 GPR183 FAM171B S100A9 GPR155 NALF2 EPHA1 TAL1 SLC35G2 GPR27 ROM1 SERPINB6 DOK4 TBC1D12 ACER2 KBTBD11 ICA1 APOD FBXL2 PLCB1 CASKIN2 BFSP2 HPSE MSC MAN1A1 CBX8 PLD6 SH3RF1 CACFD1 EML1 SOX5 SH2D4A IL3RA HPGDS AOAH PALS1 PROCR ITGA3 MAFA FNDC9 ETHE1 NRSN2 IVNS1ABP ZNF239 CASP9 TYW1B MVB12B CEP170B TMEM273 TJP1 ST8SIA4 RASGRP3 TYRO3 SIM1 ACVR1B BASP1 GPHN OTUD1 KLRB1 TM6SF1 DNM3 SCN1B OSMR CCDC24 SPARC PLGRKT HIF1A KLHL6 SLC43A1 SLC17A3 ITGAE SIX1 LAYN CXCR5 GADD45G STIMATE GCLC FXN PCBP3 KIF26B MS4A3 CSF2RB LHX5 FGD6 CHN2 L1CAM THEMIS INSR CEACAM19 CD48 CDC42EP2 MARVELD1 RIN3 SLC22A31 CYSLTR2 TXNIP IGLL1 ARMH4 DAPP1 CRISPLD1 TRIM35 DDC RGMB STARD4 GSN IGFBP6 SMIM10 RYR1 EPHA10 MTX3 RUNX1 CRACR2B GMEB2 HERC3 AGPAT2 PIWIL4 ADAP2 JUND TMEM132A S100A14 SIAH3 STIMATE-MUSTN1 ALDH3B1 GNRH2 CTNND1 PRR36 CYTH3 NPTXR ITGAX AARD PKIG PDE4B NKG7 TRIM36 MYH7 E2F2 CCR7 AFAP1 ANXA1 SLC27A5 NYAP1 NPHP1 RHOBTB3 GJA4 STAT4 PLAU RPL18A TGFBR3 MYORG LTA4H MLST8 PKLR SOAT2 SHOX2 CD276 BTBD19 UBXN8 PLEKHG5 BEND3 THSD1 INPP4A ITPKC PLXNC1 APLNR ABTB3 CCL22 VIPR2 FAIM ART3 LSMEM1 CYP2C18 DOCK7 G0S2 BATF3 CDK5R1 LARGE1 BARX2 PHETA2 FGF9 IL23R GLP1R MARS2 PTPN13 PHLDB1 NRBP2 SYDE1 MYBPC2 CITED1 FIGN MAST1 LUZP1 HGSNAT WWC2 MATN4 MARK1 KIR2DL4 LAMC1 PNOC SLC19A1 PRKCQ MAGI2 TTC7A JMJD1C FGF19 BMP6 SIRPB1 ZSCAN25 MNS1 RASL11A XYLT1 ANKLE1 CRACDL GBP6 CYP19A1 RPP25 ELOVL7 DLGAP3 ACP5 IL5 CAMSAP1 TBX21 EPHB1 PDGFRB SV2C MAN1C1 MCUB OXNAD1 FOXB1 BABAM2 SRM BHLHA15 PRMT2IP BEGAIN AMZ1 SCN4A NMNAT3 GRAMD1B LPP SNTB1 BLZF1 SLIT3 APOBEC3A H1-0 QTMAN CCNI2 SLC4A7 CDKN2D SANBR TDRD7 ZNF205 CARNMT1 FBLIM1 DIPK2B STRA6 SIX4 HS3ST3A1 RYR2 JHY WLS CFAP43 SMARCA2 DUSP18 RNFT2 FARP2 SLC45A3 ZDHHC1 CA1 ARHGEF25 AXIN2 KDM1B CCR8 CGREF1 RIMS2 PLPPR2 MLC1 ST6GALNAC2 SERPINI1 NSG1 GZMA DPYD DAB1 SPATA6 GPA33 SPINK2 COL5A3 IL4 ASCL2 GALNT2 AK7 FGFBP3 VANGL1 NAPSA TENT5A XBP1 CRMP1 GSTA4 HMCN1 LRRC1 SCAMP2 SHANK2 CPT1C RIPPLY3 NLGN2 MYO1B TNFRSF10A NT5M AAMDC PDE4D SMIM14 SPTY2D1 IFNLR1 DLGAP4 TTLL9 FAM178B XK BMPR2 IL9R DHFR TMEM14A LRRC20 CTTNBP2NL LGALS1 CX3CL1 CD36 PRDM1 HAUS7 P2RX7 CYP51A1 DEPDC7 NFATC3 ACVRL1 CCDC71L PLAUR STAP1 PIK3CG TCEAL4 INHBA KCTD19 ZMPSTE24 MAPK12 MAPK8 PLA1A TMIGD2 GLDC PRSS23 TNNT1 NOP14 DIMT1 WIPF1 MAPK8IP2 C2orf72 FGL2 CA14 ADD3 POGK PECAM1 S100A11 MRGPRX2 EPHA3 CRACR2A ZFP92 SSH1 TEAD3 TAS2R31 TRIB1 RBFOX2 TMCC2 LMO2 ATM ADCY4 DOCK6 LYRM7 ACVR2A SESN3 CDKL2 GAREM1 DLL1 FMOD F2R TIGAR SLC27A3 SOD2 RCC1 PTK6 PDE9A ACP3 CA12 COQ3 CFI PLEKHG1 PROK2 MMP2 PITPNC1 PTMS LRP10 SLC25A5 IRGM NUCB2 STRBP STS MRPL46 ZFYVE9 PDLIM5 FAR2 CLMB FLCN TMCC3 SEMA6A RGS18 PAG1 STBD1 PDPN TNFRSF18 HES6 DOK5 SHC2 TC2N HECTD2 EPGN MPZL2 IQCE RPS6KA5 PLCL1 ABLIM2 ARHGEF17 DOCK4 S100A6 ABHD2 CD300LF SLC22A17 INTS7 LANCL3 SIGLEC9 CD200 EEF1B2 RPS24 COPRS EHF FCGR2B GPAT3 PKIA FOS LYST LRRC75A RTL8C CREB3L3 RTN4R APOBEC3C FAM131C CDK18 DDI2 CDH1 CYS1 SPAG6 AEBP2 RORC LRRC56 SCML1 HPDL ZNF629 CFH SLC16A14 TMEM151B AFF1 TMEM200B C12orf75 NPAS2 LHPP SYT3 ADGRG1 ETS1 PITX1 IQSEC2 SHB RAI14 LPGAT1 CACNA1I IL18R1 SMIM3 GNA11 ADAMTS4 NINJ1 KIF3A CCDC184 CAVIN2 RPL7 SHC4 C4BPB SBF2 TJP3 CST7 CLIC5 PROS1 DNAJC6 TUBB3 PNCK UBALD2 ABHD8 ZFYVE28 CCDC13 PEA15 IL23A THNSL2 SLC43A2 PLEC WNT10A PLEKHN1 BOK C3orf52 RHOV ZP4 RTN2 LOXL3 PTGER3 KCNG1 CCDC88C PLA2G4E KRT7 SRC THY1 SLCO4C1 SH2D1A NINJ2 OTULINL GFI1 FOXO1 IL9 IL32 CDS1 EPB41L4B SNX16 CYB5R2 CACNB3 NDN RHBDL3 HSF4 MLANA LAMB3 ANK1 DENND2B CCDC82 FOXO4 BDH1 S1PR2 SCD5 PARVA FAM9C H2BC5 EHD2 DLC1 RIMS3 ATP6V1D HYAL3 H2AJ GALNT10 DPP4 TUSC3 CLCN4 KCNJ9 ITGAV FAM110B DHDH DGKG TGFA MTSS1 RPS23 KLF2 PLD2 HILPDA SVIL ADD2 CFD B3GNT3 C1orf162 ACBD7 CRLF2 ADRA1D MOCOS TLCD5 FADS2 ZCCHC12 PTCHD1 COL4A3 SPSB4 PALM TSHZ2 CORO2A TIMD4 IL1RAP TVP23C NFAM1 HOXB9 IL40 CLBA1 PERM1 GPR161 LAIR1 CENPS KL RBPJ NLRC5 SYTL3 HABP4 HAAO SPOCD1 CNIH2 COL18A1 AKT3 GAL PVR GNA15 DMTN FXYD6 NCBP3 FOXA3 ZFYVE21 ABCC3 NCALD ZCCHC14 RAB3GAP1 CD200R1 SCO2 ARHGEF5 PRDM11 C12orf42 CCDC3 SOX21 SYNE3 SLC2A6 ECE1 RUNDC3A SPRY1 LZTS1 CASK ZYG11A PCSK4 ZNRF1 SYTL1 ZBTB16 RUMY2 MCM4 QPCTL ZDHHC15 HIP1R HSD3B7 HSPA6 REL MARVELD2 SMAD3 PTPRK IRAK3 TSHZ3 KISS1R MPP1 TMPRSS3 TRIM38 ME3 TANC1 SIK3 TMEM243 CASP10 DOK1 GPR87 IGFBP5 HAGHL BCL7A ROPN1L LRRC31 FUT7 RAB27A GRM1 CA2 CYP1A1 DDIT3 ALDH6A1 CD33 ESAM PACSIN3 ATOSB LNP1 FBLN2 MAOA IKZF1 GRK3 NLE1 CXCR4 AQP3 RASGRF2 APLP1 ST8SIA1 ARHGEF40 ST3GAL5 HSPA2 ADGRG2 FCRLB ARG2 STC1 RAB40B SHROOM1 RRAS TGFBI FZD3 TRIB2 KCNN3 RGS14 LCK WDFY3 PLXNA2 SMYD3 ARL10 SYTL2 ITPR2 MUC12 PYHIN1 AHR RNF183 TIPE3 KIAA1217 STOML1 HERC6 ABCG2 KLF7 DDX4 DNAJC2 VPS9D1 ADPRH SLC16A9 FAM13A VWA1 IGF2BP1 ZNFX1 BCAR1 THADA P2RX1 DSEL SMIM20 ATP2B4 APOBEC3D ZNF860 SYT4 KCNS3 C2orf92 PRXL2C FZD7 TFEB TTLL7 GPSM1 CYSTM1 PLEK2 PRDX1 MAML2 YPEL4 SULF1 STMN3 SLC6A17 RABAC1 LEF1 RPL13A ZC2HC1A CACHD1 MAMLD1 OSBPL10 CCL5 TUBB2A RNASE6 ROGDI CD151 CLDN7 SAMD15 PTPN2 LRRN3 SERPINA1 DCDC2B SSTR1 CDR2L WTIP OBSL1 CDKN1A GPR153 FCER2 CHRNA1 SLC25A4 DMP1 ID1 PARD3 RAB20 CSRNP2 C17orf67 MATR3 PEX2 RAB15 ELOVL6 SLC12A8 ITGA2 SNX25 MVD PPP1R1B CCR3 FIGNL1 MGST3 RHPN2 PALM3 APH1B ADAMTSL5 CD244 L3MBTL3 RNF122 SLC6A4 METAP1D GGT7 FLVCR2 LAMA2 RAB39A SMAD7 TOX ANKRD35 OLAH ST8SIA6 TIMM13 NHS SGCB SACK1G MALT1 ATP5MC2 LSP1 PRR7 SEZ6L2 GNA14 TRPM4 CCDC78 EFR3B SPR TRARG1 CCR4 DUSP14 DPF3 SACK1H MEOX1 PRRX2 OPRL1 APOL6 LCT TFPI2 OTUB2 PIM2 TFPI KIAA0513 PDE3A OLR1 RGS12 METRN TEK NECTIN3 SGPL1 ESPN PDZD4 HMGN5 SLC35F3 TMEM151A ABCA10 DTHD1 NRP2 SLC23A1 KIF1A TMEM71 TECTA TPST1 PLAC8 IFNL3 TMPRSS11E ATP2C2 EGLN3 NLRP3 DRD3 SLC6A19 C6orf132 RNF125 SLC25A35 ARRB1 COL16A1 ZSCAN2 P2RY14 PRG4 RAB23 LMTK3 WHRN MBOAT4 CYP1B1 CSNK1G3 SOX2 LRP11 ATP2B2 ARHGAP29 ANKRD29 MDFIC ZFHX2 COQ2 ITGB7 SPHK1 SPTA1 CHN1 STEAP3 PHETA1 SATB2 FGF1 ILDR1 SLC17A1 CHSY1 LRRC66 PGM2L1 KLF8 MCF2L HAS2 B4GALNT1 CRIP2 SNX21 ARHGEF9 ACVR1 PCBP4 RCSD1 GPRIN3 SCAMP5 TASL MYO7A RIMS4 PRDM8 SLC25A53 EPPK1 SLC4A11 IL7R GPC4 GCAT MICALL1 OAF RIMKLB ANTKMT COL6A3 ARK2C ALDOC RDX SORBS1 PNMA8B UNC5B ALK CTXN1 PLCG1 NDNF SIGLEC12 EIF3L NPM3 PIP5K1B FHIT CPXM1 COL6A2 TSPYL5 EDAR SPRED1 CDYL2 DRC4 MNDA TRIB3 NEIL2 PIK3IP1 HBD HSPH1 SERPINE2 ZNF488 MAP6 SELENON AHSP B3GNT8 TMC8 GALNT3 SMOX TENT5C TNFRSF19 ZDHHC14 IL33R MSL3 CNNM2 LMCD1 AMOT GYPC SSTR3 SLCO5A1 JPH2 FGFRL1 RTN1 MORN3 HSBP1L1 APOE S100A13 OXER1 SYBU SCML4 HRH2 SHISA4 ICAM5 GDF11 PTPN21 GFI1B IL15 TRIO GBGT1 DHRS9 MAL ACTA2 DNAH1 GPR132 AHCYL2 BIK THBS4 C3orf70 DIP2B DNAI1 SLC35D3 KANK1 PPP1R26 SERPINB8 LECT2 MMAB BRD3OS CLEC4F GAP43 TUBB6 FADS1 C11orf96 CAMK2N1 NTNG2 DKK3 PTPRD TXNDC16 ACKR2 SLC22A4 MTMR11 ADGRE5 CD22 INPP5F EBPL MAGED2 PLIN2 ADM CDK14 RXRA KSR2 MLXIP RIOX2 FHL3 MAP7D2 CPOX CCL17 ZBTB18 CCL1 CCDC138 THEM5 WNT10B CYB561 CIITA CBLN3 NINL POU2AF3 ASB9 AHNAK ACTRT3 KLRG1 PRLR SLC26A4 CMTM4 DAPK2 IL1A FNBP1L PIR ACSS1 TLCD2 SIRPA REPS2 TSPAN7 NYNRIN IGSF9B MYO10 CDC42EP1 SPRN SIRPG CITED2 SLC16A6 TOGARAM2 SYT5 OSCP1 CSF1R ACSBG1 ZBTB8A GPR25 EVL SP4 GPR157 MYLK4 PGGHG RTN4RL2 MYH6 KCNT1 IL12A IFNL2 CBARP C19orf81 TRERF1 FOXO3 SLC39A8 FLNC IL2 MROH6 COQ8A RAMP1 GCNT4 CHRM4 MTMR8 CLEC17A RBKS ARHGAP31 DPY19L2 FAH GPR160 LRRC36 ERN1 MPP3 GPR171 PRRG4 TP53INP1 POU2AF1 CD300LD NCKAP1 ARSD ALPK2 TUBA1A SFTPD HRH1 RHEX ANKH CYGB RXFP1 FEZ1 KCNK15 C2CD4D SDK1 TBC1D4 DNAI4 EOMES UPK1B SPSB1 GPRIN1 HES1 LYRM1 DHRS2 NOTCH1 KIF5A ME1 APOC1 DLG3 C19orf38 NEK10 BEST4 GPT2 SORCS2 IFNL1 COL6A5 TBC1D14 SAMD3 GBE1 CD38 KYAT1 PNMA2 TDRKH ABCA5 SLC17A7 PTGER2 PELI2 ARL4C FOXA1 RELL1 AVIL SLC1A3 ARTN TLR6 DOCK1 AHNAK2 VCAN CADM1 DIO2 GAPT PHEX SGK1 KCNC4 DBH TIMP1 VSIG10 RAB8B PCSK6 HPGD FUT1 RUBCNL NRN1 CKB RIPOR1 DLK2 PMCH SERPINB4 UBE2N SDC4 ARHGEF11 FAM78B WASF1 PLOD2 HES4 ITK CCDC92 SYT17 PSTPIP2 RTL5 COL15A1 PRKX TBX2 NBL1 PLCG2 HDIP1 ZNF365 DTNA CYFIP2 RNLS PERP SLC39A14 CDK5 TENM4 SPTB RPS28 MAP1A PAN2 COL1A2 ARHGEF35 TIAM2 PREX1 SRCIN1 TMEM244 RPL5 LGALS14 IL1R1 POMT2 IGFBP2 OSBPL6 CD300A DMRT1 SOX4 NRIP3 EHD4 CD9 PTGIS IL6R PCLAF AKR1C1 LIPT1 DPYSL3 GLT1D1 THAP10 CLCN2 ERFE CDC42BPB VOPP1 ANXA4 CPNE8 SLC2A10 MYO1C HAVCR1 SPINK1 SIPA1L2 RPL13 MAPK11 CYSLTR1 SPRY4 FBXO27 CAVIN1 HOMER3 SLC2A14 GNPTAB CAMK1 DOK6 RASA3 SLC22A1 KLF11 CYFIP1 TNFRSF25 CCDC163 ABCD2 BMP8B EVI2A CAMK1G CA13 ACSL4 SPON1 TMEM150A ITIH4 LDLRAD4 MAST4 MEGF6 CCDC181 EEF1A2 BACH2 RBM47 TMOD1 APOL1 GAREM2 ZNF713 PHTF2 MLF1 ADA2 TRIP10 YPEL2 SASH1 RAB31 QPCT SEC14L2 PDE7B KCNIP2 HHLA2 PCNX1 GABARAPL1 TMBIM1 CCNA1 ZNF853 TMEM108 TBC1D16 RPS12 ANTXR2 ST3GAL1 GAL3ST4 IRS2 LAIR2 COL5A2 LPIN3 RBP1 THBS1 STX3 SFMBT2 MISP3 ATP12A ITGA2B TMEM154 ZNF404 ERICH5 KLHDC9 CSF1 CLDND2 PHLPP2 FAM177A1 CFLAR TGM2 CXCL16 AKR1C3 ENPP3 ITM2A MB21D2 ZBTB47 MCOLN3 HBZ STX2 DRP2 KLC3 PITX3 CTSW CASP1 SMIM10L2A PRKG1 TPSB2 COLGALT2 CCDC102B HACD1 CD52 PAOX FBP1 NIPAL1 ZG16B XCR1 HMHB1 LRP6 GPRC5A DPF1 STON2 FGFR1 NOD2 GNLY TOM1L1 COCH MDK ITM2C MPP7 PDGFRL ATL1 TRIM2 SLC7A11 CAVIN3 NPAS4 TGIF1 HIC1 CGN THSD7B PRR5L TMEM130 KDSR TMOD2 NEUROG3 IKZF3 CHST15 IFT22 NTRK1 APBB1IP PCDH8 RPL12 SLC2A3 MEST NRROS HCN3 SPTBN5 TXN KCNA2 GDF15 LPAR3 RIGI C4orf36 TMEM165 CCL4 FAM20C RNF217 HBB CTTN TUFT1 MCF2L2 C8orf58 CAMSAP2 PPCDC RRAGD IDO1 HEMGN ITGA11 GCSAML TRIM22 LARGE2 EPHA4 TSACC GALR2 REEP2 FAM43A RHBDF2 ASCL5 KCNH3 SHMT2 EFHC1 DERL3 RHAG ENTREP1 MYO1D S100A2 SERPINB1 LPIN2 SCARA5 MYO3B SMAD1 SNX18 MATCAP2 APOBEC3F B3GALNT1 CRACD AKR1C4 JCAD NLRP6 TET1 DNAJC12 KIFC3 UBTD1 KLHL35 RGS16 NFATC4 ITPRIPL2 SULT2B1 NRTN ZC2HC1C YBX2 FAM3C FURIN RORA C1QL1 CEACAM21 PLEK SLC35D2 NTN1 MAP1B WNT2B WDFY2 PRKACB PLEKHH3 STING1 SYNJ2BP GSDME CA5B EGFL6 TEX14 FBXL16 HMSD LAMA5 CCDC102A ZBTB42 GLIS3 CFAP20DC TUBA4B TBC1D8B RAB27B CCDC40 TLX2 DENND5A SFN SLC25A6 KLHL32 OMA1 STK38L CCNG2 LMNA RAB32 RPLP2 PARP3 MYBL1 CLIP3 VASH2 MYO5C CFAP57 WWC3 ARL8A EDEM1 GNAI1 VENTX ANGPT1 PNP ZDHHC16 FASN WNK2 PELI1 CHMP4C ANKRD22 TBC1D9 GCSAM PLD4 OAZ3 PHLDA2 PTPRN2 ARMC2 CAPN5 SCARB1 CASS4 RTKN EPS8L1 BMP1 PAX9 TKT DMBX1 VCL NHSL3 GSTO1 B3GLCT EEPD1 TESMIN ADAMTS10 STK3 ST7 COX6B2 RAB13 RPLP0 PCDH17 ACOT4 SYP IL17F RGCC LPAR6 ANKRD55 NFIL3 LYN CAMSAP3 MSX1 EHHADH DCUN1D3 PDLIM7 RASAL2 SLC16A2 ARRDC4 SERTAD2 RNF43 IFI27 CYRIA FBXO17 GPR63 APBA2 NSUN7 ANGPTL2 EDARADD KCNJ12 EGR3 TEAD4 PTGER1 DZIP3 ULBP1 PTK7 NAP1L5 SYNGR2 ADCY6 CHRM3 TIGD2 WT1 PDE3B PECR SOX12 FCGBP MTNR1B

Column: 41467_2020_15543_MOESM6_ESM.xlsx-Data_S2_TN_iTreg_16h-Supplementary_Data_2_Differential_RNA_expression
Caption: To understand TN and TM responses to T cell activation (TCR/CD**2**)  Supplementary Data 2
Genes (9): CCDC39 KLF7 ZBTB32 OTUD1 GPR132 LAG3 SKIL CSF2RB ISG15

Column: 41467_2020_15543_MOESM6_ESM.xlsx-Data_S2_TM_iTreg_16h-Supplementary_Table_2_Differential_gene_expression
Caption: To understand TN and TM responses to T cell activation (TCR/CD**2**)  Supplementary Data 2
Genes (32): CATSPER2 HAS2 C3 KIT UNC5B INAVA CARMIL3 DHRS2 ANPEP LIX1 GFI1B NYNRIN ZBTB18 TNFRSF12A NHSL3 OLR1 PMEPA1 FCRL4 DLC1 SLPI STAB1 CAVIN2 EFR3B MMP2 GRM6 ITGAV CLCN4 BMP6 ERFE FBLN2 ACE VASH1
